Paper: PMC9884789
Source: Rummagene, which extracts columns of genes from supplementary tables. Genes are given as human symbols even where the study used another organism, and not in the table's order.

Column: S1462399422000138sup001.docx-2-Gene_symbol
Caption: click here to view supplementary material
Genes (114): BDNF LEP MMP8 ITIH4 CD5L PGF AFP SERPINA7 F13B LCAT CP HBA1 IL1RN F13A1 TREM1 APOL1 NTF3 AMBP ITIH2 HBD IFNG IL18BP CLSTN1 TPI1 IL10 CFB A2M RBP4 DEFB1 VEGFA PIBF1 ALPL CRH FTL C3 PZP ITIH1 MDH1 SERPINA6 CPN1 PAEP CD44 ANGPTL3 KLKB1 IL17A RLN2 CD55 CSF2 F2 FBLN1 IL18 TNF SLPI CCL4 IGFBP4 CCL2 APOA1 MRS2 CCL5 PI3 IL2 C5 ENG LAMA3 CRP PGLYRP2 TGFB1 TNFRSF1A TLR4 ECM1 TTR HBB CXCR1 PSG1 CCR2 IGFBP3 IL1A NTF4 LDHA ALB CLCA1 ADIPOQ IL6 PRSS3 ELANE FCN3 FN1 IL5 TF FLT1 CGB3 CAMP MIF SERPINA3 CST1 APOM IL2RA PAPPA RBP1 CHI3L2 KNG1 PTGDS IGFBP1 IL12A VCAM1 IL1B IL4 CYCS MMP9 CCL3 HABP2 SHBG IGF1 CXCL8
